Paper: PMC7849149
Gene lists read by software from the paper's tables and supplementary files (Rummagene). Names were converted to human gene symbols, whatever the organism studied; row order is not kept.

Column: 12864_2020_7349_MOESM1_ESM.docx-0-Genes
Caption: Japan. Primers were designed for all 26 DE transcripts using Primer 6 software (Table S**1**)  Additional file 1: Table S1. cn- stream genes. Table S2. Primers of DE si-RNA of IRLnc
Genes (7): NR4A3 LEP C2CD3 SRXN1 ACBD7 MT-ND6 FASN

Column: 12864_2020_Article_7349.nxml--Gene_symbol
Caption: total of 26 transcripts which have significantly differentially expression (DE,false discovery rate (FDR) < 0.**1**  Description of significantly DE transcripts between IMF-differential pigsNAGLUNovel1ACBD7PPARGC1IRLncNovel2GADD45AIRLnc2IRLnc3NR4A3SRXN1IRLnc4LEPSLC20A1FASNPRKAG2ND6Novel3IRLnc5IRLnc6ADIPOQSUSD3Novel4C2CD3Novel5LRRC66
Genes (15): GADD45A MT-ND6 NAGLU SRXN1 NR4A3 PPARGC1A LEP PRKAG2 ADIPOQ SUSD3 FASN ACBD7 LRRC66 C2CD3 SLC20A1
